Gene lists read by software from the paper's tables and supplementary files (Rummagene). Names were converted to human gene symbols, whatever the organism studied; row order is not kept.

Genes (6): DHODH, SLC40A1, GCH1, TFRC, FTL, FTH1
Column: 41467_2022_35294_MOESM3_ESM.xlsx-Fig_6D-figure_6D; 41467_2022_35294_MOESM3_ESM.xlsx-Fig_6D-Sidak_s_multiple_comparisons_test

Genes (15): CDK1, MTCH2, PHB2, VDAC3, TMX1, UNC50, YIF1A, VDAC1, EEF1D, NPM1, OTUB1, SPAG1, EMC2, VDAC2, VTA1
Column: 41467_2022_35294_MOESM1_ESM.pdf-20-Protein_names
Caption: model was used to screen an in-house chemical library containing about 4000 compounds (Fig. **1**)  Supplementary Information

Paper: PMC9719519
